Source: Rummagene, which extracts columns of genes from supplementary tables. Genes are given as human symbols even where the study used another organism, and not in the table's order.

Genes (1667): ABCA3 ABCC8 ABCD4 ABCF1 ABHD10 ABHD2 ABHD3 ABLIM1 ABR ABTB3 ACADSB ACADVL ACAT1 ACLY ACP3 ACP5 ACP6 ACTB ACTG1 ACTN1 ACTN4 ACTR3 ADAMTS18 ADAMTS2 ADAMTS9 ADAMTSL2 ADAR ADARB2 ADCYAP1 ADIPOQ AFG2B AFP AGAP4 AGT AHCYL1 AHDC1 AIRE AKR1C1 AKR1C2 AKR1C3 AKT1 ALB ALCAM ALDH1A1 ALDH1L2 ALDOA ALDOB ALDOC ALS2 AMPD2 AMPH AMY1C AMY2A AMY2B ANAPC5 ANGEL1 ANGPTL8 ANKH ANKMY2 ANKRD23 ANKRD62 ANO5 ANP32B ANP32E ANPEP ANXA10 ANXA11 ANXA4 ANXA5 ANXA7 AP2S1 AP5B1 AP5M1 APC APCDD1L APLP1 APLP2 APMAP APOL4 APP AQP12B AQP8 ARF1 ARF4 ARFGAP1 ARG2 ARHGAP12 ARHGAP5 ARHGEF12 ARHGEF16 ARL16 ARL2 ARL4D ARL6IP1 ARL6IP5 ARPC3 ARPP19 ARSL ARVCF ARX ASAH1 ASB9 ASCL2 ATF4 ATF6B ATP1B1 ATP1B3 ATP2A3 ATP4A ATP5F1A ATP5F1B ATP5F1C ATP5F1E ATP5IF1 ATP5MC3 ATP5ME ATP5MF ATP5MG ATP5MJ ATP5MK ATP5PB ATP5PF ATP5PO ATP6AP1 ATP6AP2 ATP6V0B ATP6V0C ATP6V0E1 ATP6V0E2 ATP6V1A ATP6V1G1 ATP9A ATRAID AZIN1 B2M B4GALT4 BAIAP2 BAIAP2L1 BANK1 BCAP31 BCAT1 BCL2L1 BCLAF1 BEND6 BEST3 BEX1 BEX2 BEX3 BEX4 BHLHA15 BLOC1S1 BMP5 BPIFC BRD2 BRSK2 BSG BTBD3 BTC BTF3 BTG1 BTG3 C12orf43 C14orf132 C15orf61 C18orf32 C1GALT1 C1GALT1C1 C1QA C1QC C1R C1S C1orf116 C22orf42 C2CD4A C3 C4orf46 CA1 CA2 CABP7 CACNA2D1 CADM1 CADPS CALCA CALD1 CALM2 CALM3 CALR CAMK2N2 CAMKK1 CAPN10 CAPN13 CAPN2 CAPS CARS1 CASD1 CASP8 CASP9 CAT CBFA2T2 CBS CBX4 CC2D2A CCDC116 CCDC126 CCDC186 CCDC198 CCK CCKAR CCKBR CCL2 CCL20 CCL28 CCL3 CCND1 CCND2 CCNH CCPG1 CCT2 CD14 CD164 CD200 CD24 CD44 CD46 CD53 CD59 CD74 CD81 CD99 CDC42EP1 CDC50A CDCP1 CDH1 CDH18 CDH2 CDH22 CDK2AP1 CDK4 CDK5R1 CDK5RAP2 CDKAL1 CDKN2A CDS2 CEACAM1 CEACAM5 CEACAM7 CEBPB CEBPG CELA1 CELA2A CELA2B CELA3A CELA3B CELF3 CEP97 CFAP141 CFAP144 CFAP36 CFAP410 CFAP68 CFAP95 CFB CFC1 CFL1 CFL2 CGRRF1 CHAC1 CHCHD2 CHGA CHGB CHL1 CHMP1B CHMP2A CHN1 CHPF CHPF2 CHST2 CHST8 CIRBP CIROZ CLCN3 CLDN10 CLDN4 CLDN9 CLEC7A CLIC1 CLIC6 CLPS CLPSL1 CLPSL2 CLTA CLU CNBP CNGA3 CNPY1 CNPY2 CNRIP1 COA3 COCH COL11A2 COMMD6 COPG1 COPS6 COQ8B COX17 COX4I1 COX5B COX6A1 COX6B1 COX6C COX7A2 COX7A2L COX7B COX7C COX8C CPA1 CPA2 CPA4 CPB1 CPD CPEB4 CPLX2 CPT1A CRACR2B CRB3 CREB1 CRH CRP CRYBA2 CS CSMD2 CSTB CTAG2 CTBP1 CTLA4 CTNNA1 CTNNA2 CTNNB1 CTRB1 CTRB2 CTRC CTRL CTSB CTSD CTSZ CTTN CTTNBP2NL CUL9 CUTA CUZD1 CX3CL1 CXCL1 CXCL5 CXCL6 CXCL8 CYB5R3 CYBB CYCS CYGB CYP27A1 CYP2U1 CYP51A1 CYSTM1 CYYR1 DACH2 DAPL1 DAZAP2 DBI DBT DCK DCX DDB1 DDIT4 DDOST DDX17 DDX25 DDX28 DDX5 DDX6 DECR1 DEFB1 DEFB116 DENND2A DEPDC5 DEPP1 DGCR2 DGCR6 DHPS DIP2C DIPK2A DKK4 DLK1 DNAJB9 DNAJC10 DNAJC12 DNAJC19 DNASE1 DNTT DNTTIP2 DOP1A DPEP1 DPP4 DPP7 DPYSL2 DSTN DUOX2 DUOXA1 DUSP26 DYM DYNLL1 DYNLRB1 DYNLT1 DYNLT3 DYRK1B DYRK2 DZIP3 ECEL1 EDARADD EDF1 EDIL3 EDN3 EEF1A1 EEF1A2 EEF1D EEF1G EEF2 EEIG1 EGF EHMT2 EID1 EIF3D EIF3E EIF3F EIF3H EIF3K EIF3L EIF4A1 EIF4A2 EIF4B EIF4G2 EIF4H EIF5 EIF5B ELAPOR1 ELAPOR2 ELAVL4 ELMO1 ELMO3 ELOB ELP4 EMC10 EMC4 EMP2 ENDOD1 ENO1 ENO2 ENO3 ENPP2 ENPP5 ENSA EPB41L4B EPCAM EPDR1 EPHB3 ERBB3 ERO1B ERP27 ERP29 ERRFI1 ESR1 ESRP1 ETFRF1 EWSR1 EXOC5 FAM120A FAM167A FAM187B FAM20B FAM222A FAM228B FAM3B FAM47E FAM76A FAP FAR1 FARSB FASTKD1 FATE1 FAU FBXO17 FBXO7 FBXW12 FFAR1 FGF21 FGL1 FGL2 FHIP1B FICD FIGN FILIP1 FIS1 FKBP1A FKBP2 FLNB FLOT1 FLOT2 FOS FOXA2 FOXA3 FOXM1 FOXO1 FOXP3 FOXP4 FPR3 FSTL4 FTH1 FURIN FUT1 FXYD2 G3BP1 G3BP2 G6PC1 G6PC2 GABARAPL2 GAD1 GAD2 GAL GAPDH GAST GATC GATM GBP1 GBP2 GC GCGR GCH1 GCK GCKR GCNT1 GCNT3 GDAP1 GDF15 GDPGP1 GEM GFAP GHRH GHRL GHSR GIP GIPR GJA4 GJD2 GLI1 GLIPR1 GLIS3 GLP1R GLRA1 GLT8D1 GNAI3 GNAO1 GNAS GNB1 GNG4 GNMT GNS GOLM2 GP2 GPD1 GPHA2 GPM6A GPN1 GPNMB GPR119 GPR150 GPRASP1 GPSM1 GPT GPX3 GRAMD1A GRAMD2B GRB7 GREM1 GRP GRPR GSN GUCA1C GUK1 GULP1 H1-0 H1-5 H2AC25 H2AZ1 H2BC26 H3C7 H4C6 HACD3 HADH HAGHL HAVCR2 HAX1 HBA1 HDAC5 HDAC9 HEPACAM HERPUD1 HES1 HES3 HEXB HHATL HHLA2 HINT1 HK1 HLA-A HLA-B HLA-C HLA-DMB HLA-DPA1 HLA-DPB1 HLA-DQA1 HLA-DQB1 HLA-DRA HLA-DRB1 HLA-DRB5 HLA-E HLA-G HMGB1 HMGCLL1 HMGN1 HMGN3 HMGN4 HMGXB3 HNF1A HNF1B HNF4A HNRNPA1 HNRNPA2B1 HNRNPC HNRNPD HNRNPH2 HNRNPK HOMER2 HOOK2 HOPX HOXB7 HPN HPRT1 HPX HRAS HS6ST1 HSD17B8 HSF4 HSP90AA1 HSP90AB1 HSPA13 HSPA5 HSPA9 HSPB1 HSPB6 HSPD1 HYOU1 IAPP IARS1 ICAM1 IDNK IDO1 IDS IER3 IFI30 IFIH1 IFNG IFNL3 IFT25 IFT74 IGF1 IGF2 IGFBP2 IGFBP3 IGFBP5 IGFBP7 IGFL2 IGSF1 IL10 IL11 IL1B IL2 IL22RA1 IL32 IL4 IL6 IL6ST INPP5E INPP5F INS INS-IGF2 INSM1 INSM2 INSYN1 IP6K1 IREB2 IRF1 IRF2BPL IRS1 IRS2 ISCU ISL1 ISOC1 ITFG1 ITGA2 ITGB1 ITGB2 ITIH5 ITM2B ITM2C JADE2 JAK1 JAKMIP2 JKAMP JTB JUN JUNB KANK2 KARS1 KAT5 KBTBD6 KCMF1 KCNF1 KCNG3 KCNJ10 KCNJ11 KCNJ6 KCNJ8 KCNK16 KCNK9 KCNMB2 KCNQ1 KCNQ2 KDF1 KDM5C KHNYN KIF16B KIF3A KIF5C KIRREL2 KLC3 KLF3 KLHDC3 KLHDC8A KLHL1 KLHL42 KLK1 KLK4 KRAS KRIT1 KRT17 KRT18 KRT19 KRT20 KRT23 KRT7 KRT8 KRT80 KRTAP19-8 KRTCAP2 LAD1 LAIR1 LAMP1 LAMTOR4 LAMTOR5 LAPTM4A LAPTM4B LAPTM5 LASP1 LCE3C LCN2 LCN6 LDHA LDLR LDLRAD4 LEFTY1 LEP LEPR LHB LHFPL5 LIG4 LIN7B LMAN1 LMNA LMNTD1 LMO1 LOXL4 LPIN1 LRFN2 LRIG1 LRPAP1 LRRC14 LRRFIP1 LRRTM3 LSMEM1 LTAP1 LYPD5 LYRM2 LYSMD2 LYZ MACROH2A1 MAFA MAFB MAGED1 MAGED2 MAGEH1 MAN1A1 MAN1A2 MAN1C1 MAP2K7 MAP7 MAPK3 MAPRE1 MAPRE2 MARCHF6 MATN4 MCF2L MCOLN1 MCUB MDH1 MDP1 MEAF6 MEIS2 MEIS3 MEN1 MEX3B MGAT2 MIA2 MIB1 MIEF1 MIEN1 MIF MINPP1 MLH1 MLXIPL MMADHC MMP1 MMP2 MMP7 MMP9 MNX1 MORF4L1 MORF4L2 MORN5 MPDU1 MPO MPPE1 MRFAP1 MRGPRG MRPL24 MRPL33 MRPS18B MRPS31 MRPS33 MSI1 MSLN MSR1 MT1F MT1G MT1X MT2A MT3 MTG1 MTHFD2 MTIF3 MTMR7 MTNR1B MTSS1 MTUS2 MUC1 MUC13 MYC MYCL MYL12B MYL6 MYL6B MYL7 MYLK2 MYO3A MYOD1 MYT1L NAA20 NAA25 NAMPT NAP1L5 NAPA NCKAP1 NCOA4 NDRG4 NDUFA1 NDUFA11 NDUFA12 NDUFA13 NDUFA3 NDUFA7 NDUFAB1 NDUFAF2 NDUFB10 NDUFB2 NDUFB4 NDUFB7 NDUFB8 NDUFB9 NDUFV3 NECTIN3 NEDD8 NES NEUROD1 NEUROG3 NEXMIF NF2 NFKBIA NGB NGRN NHSL2 NIP7 NKX2-2 NLRP1 NOCT NOL3 NOL4 NOMO1 NOMO3 NPDC1 NPHS1 NPM1 NPS NPTN NPTX2 NPTXR NPY NR0B1 NR5A2 NRBP1 NRG4 NSA2 NSF NTS NUCB1 NUP50 NUPR1 NXF2 OAZ1 OBP2B OLFM1 OLFM2 OLFM4 OLIG3 OMP ONECUT1 OPRD1 ORMDL1 ORMDL2 OS9 OTULINL OXT P2RX4 P3H3 P4HB PABPC3 PAFAH1B2 PAIP2 PAK3 PALM2AKAP2 PAM PAPSS2 PARK7 PARM1 PAX6 PAXX PC PCBP2 PCDH7 PCP4 PCSK1 PCSK2 PDE3A PDE8B PDIA2 PDIA3 PDIA4 PDIA6 PDK4 PDX1 PDZK1IP1 PEBP1 PEMT PEPD PERP PEX6 PFDN5 PFKFB2 PFKL PFN2 PGAM1 PGAP4 PGK1 PHACTR2 PHLDB2 PHPT1 PIGA PIGO PIGP PIGR PIGS PIM3 PIN1 PIP4P2 PIPOX PIR PJA2 PKIB PKM PLA2G15 PLA2G1B PLA2G7 PLAGL1 PLCB4 PLCH2 PLCL2 PLCXD3 PLD3 PLEKHG3 PLOD2 PM20D1 PNLIP PNLIPRP1 PNLIPRP2 PNPLA4 PNPLA7 PNRC2 POLG2 POLR1D POLR2F POLR3E POMC POMGNT1 POMT2 POU5F1 POU6F2 PPA1 PPARG PPDPF PPIA PPIB PPIL2 PPL PPM1E PPP1CB PPP1R1A PPP1R37 PPP2R2C PPT1 PPY PRDX1 PRDX3 PRDX4 PRDX5 PREPL PRG3 PRKACB PRKAR1A PRL PRMT2 PRMT3 PROM1 PRPH PRPS1 PRRC2B PRSS1 PRSS2 PRSS23 PRSS3 PRSS58 PSAP PSMA4 PSMA7 PSMB1 PSMB3 PSMB4 PSMB5 PSMB6 PSMC1 PSMC2 PSMD7 PSME1 PTAR1 PTCD1 PTEN PTF1A PTGDR2 PTGES3 PTGS2 PTH PTMA PTP4A1 PTP4A2 PTPN11 PTPN18 PTPN2 PTPN22 PTPRA PTPRN PTPRN2 PTPRZ1 PTTG1IP PYCR1 PYY QDPR QPCT QRFPR QRSL1 QSOX2 QTRT1 RAB11FIP1 RAB12 RAB1A RAB26 RAB27A RAB2A RAB3B RAB3IP RAD23A RAD23B RAMP2 RAN RANBP6 RAP1B RAP1GAP2 RAPH1 RASD1 RASEF RASGEF1B RASGRF1 RASGRP1 RBBP7 RBM23 RBM3 RBM39 RBP4 RBPJL RBSN RCBTB2 REDIC1 REG1A REG1B REG3A REG3G RELL1 REPIN1 RESP18 RETREG1 RFK RGL1 RGPD5 RGS1 RGS16 RGS9 RHBDD2 RHEB RHOA RHOBTB3 RIMBP2 RIN2 RIOK3 RIPK2 RLN3 RNASEK RND1 RNF10 RNF187 RNF6 RNFT2 RNLS ROMO1 RPA2 RPH3A RPL10 RPL10A RPL12 RPL13A RPL14 RPL15 RPL17 RPL17-C18orf32 RPL18A RPL19 RPL22 RPL23 RPL23A RPL24 RPL26 RPL27 RPL27A RPL29 RPL3 RPL30 RPL31 RPL32 RPL35 RPL36 RPL36AL RPL37 RPL37A RPL38 RPL39 RPL4 RPL5 RPL6 RPL7 RPL8 RPL9 RPLP0 RPLP1 RPLP2 RPN1 RPN2 RPP21 RPS10 RPS11 RPS12 RPS13 RPS14 RPS15 RPS15A RPS17 RPS19 RPS2 RPS21 RPS23 RPS24 RPS25 RPS27 RPS27A RPS28 RPS29 RPS3 RPS4X RPS4Y1 RPS6 RPS6KB1 RPS7 RPS8 RPS9 RRAGA RRAGD RRM1 RSAD2 RTBDN RTCB RTN4 RUFY2 RUFY3 RUNDC1 RUNX1 RXRG S100A4 S100A6 S100B SAA1 SAA2 SAMD11 SAMD12 SAMD3 SAMD4B SAPCD1 SAR1B SARAF SARDH SAT1 SAYSD1 SCAMP1 SCAMP2 SCAP SCARB2 SCD SCD5 SCFD1 SCG2 SCG3 SCG5 SCGB1C1 SCGB2A1 SCGB2B2 SCGN SCN1B SCOC SCRN1 SCT SCTR SCYL3 SDCBP SDCBP2 SDS SEC11A SEC11C SEC61B SEC61G SECISBP2L SEH1L SELENOW SELPLG SEM1 SEMA6B SEPSECS SERF2 SERINC1 SERPINA3 SERPINA5 SERPINB13 SERPING1 SERPINI2 SETSIP SEZ6L2 SF3B5 SFN SFRP1 SFRP5 SGIP1 SGSM3 SH3BP4 SH3GL2 SH3KBP1 SHISAL2B SIDT2 SIK2 SIL1 SIN3B SIPA1L2 SIRT1 SIX2 SIX3 SKP1 SLC16A3 SLC17A4 SLC18A2 SLC22A15 SLC22A17 SLC25A3 SLC25A32 SLC25A34 SLC25A5 SLC27A6 SLC29A1 SLC2A1 SLC30A10 SLC30A2 SLC30A8 SLC35D3 SLC38A5 SLC38A8 SLC39A5 SLC39A7 SLC39A9 SLC3A1 SLC3A2 SLC43A1 SLC45A3 SLC4A4 SLC5A2 SLC6A17 SLC6A6 SLC7A10 SLC7A2 SLCO5A1 SLIT1 SLPI SMAD4 SMARCE1 SMPD1 SMPDL3B SMUG1 SNAI1 SNAI2 SNAP29 SNAPC5 SNCB SND1 SNED1 SNRPD2 SNRPN SNTB2 SNURF SNX1 SNX16 SNX22 SNX29 SNX6 SOCS2 SOD1 SOD2 SOD3 SOX17 SPACA3 SPAG4 SPCS1 SPCS3 SPEM1 SPINK1 SPINT1 SPINT2 SPIRE1 SPRR2E SPSB4 SPTAN1 SQSTM1 SRC SRD5A1 SRGN SRP14 SRSF5 SRSF9 SRXN1 SSBP1 SSBP2 SSPN SSR1 SSR2 SSR3 SSR4 SST SSTR1 SSTR2 SSTR3 SSTR4 ST18 ST3GAL1 ST8SIA4 STAP2 STARD7 STAT2 STAT3 STAU1 STMN3 STUB1 STX1A STX3 STX6 STXBP1 SUMO2 SUN3 SURF2 SURF4 SUSD4 SV2A SV2C SVOP SYBU SYCN SYNGR4 SYNJ1 SYNJ2 SYP SYT1 SYT13 SYT16 SYT17 SYTL4 TAC1 TACSTD2 TAF11 TAF9 TAGLN2 TAGLN3 TANGO2 TAP1 TAPBP TAX1BP1 TBC1D22A TBC1D4 TBCA TBCC TCAF2 TCEAL4 TCF7L2 TCTN1 TEFM TERF2IP TEX11 TFCP2L1 TFF3 TFRC TG TGFBI TGFBR3 TGM2 TGOLN2 THBD THOC5 TIFAB TIMP1 TIMP2 TINF2 TJAP1 TLE5 TLK1 TM4SF4 TM9SF3 TMA7 TMBIM6 TMCC2 TMCC3 TMED10 TMED2 TMED3 TMED6 TMED7 TMED9 TMEM109 TMEM116 TMEM126A TMEM147 TMEM150B TMEM167A TMEM17 TMEM170A TMEM176B TMEM179 TMEM200A TMEM230 TMEM258 TMEM37 TMEM38B TMEM45A TMEM52 TMEM54 TMEM59 TMOD1 TMPRSS15 TMSB10 TMSB4X TMX1 TNF TNFAIP2 TNFRSF10A TNFRSF10B TNFRSF11A TNFRSF21 TNFRSF25 TNFSF10 TNIP1 TNNI2 TNNT3 TOB1 TOM1L1 TOMM7 TOP3B TOR3A TOX TOX4 TP53 TPD52 TPI1 TPM3 TPO TPPP TPPP3 TPSD1 TPSG1 TPT1 TRAM1 TRIB3 TRMT11 TRMT112 TRMT61B TRMU TRPM3 TRPV6 TSC22D1 TSC22D3 TSHZ2 TSPAN1 TSPAN13 TSPAN3 TSPAN7 TSSC4 TSTD1 TTC13 TTC17 TTC3 TTC39C TTF2 TTR TUBA1B TUBA1C TUBA4A TUBB2B TUSC3 TUT4 TVP23B TXNDC5 TXNIP TXNRD1 UBA52 UBALD1 UBB UBD UBE2L3 UBL5 UBQLN2 UCHL1 UCN3 UCP2 ULK1 UNC5B UQCC5 UQCR10 UQCR11 UQCRH UQCRQ URGCP USP2 USP22 VAMP2 VAT1 VAT1L VCP VDAC1 VEGFA VIM VIP VKORC1 VLDLR VPREB1 VPS29 VPS37A VTCN1 VWDE WARS2 WASHC2A WASHC4 WDR20 WDR59 WDR83OS WDTC1 WFS1 WLS WNT4 WSCD2 XBP1 XK XPO4 XRCC5 XRCC6 YWHAB YWHAG YWHAZ ZBED11 ZC3H11A ZC3H3 ZDHHC13 ZDHHC17 ZEB1 ZFAND5 ZFP36L1 ZKSCAN1 ZMAT5 ZNF24 ZNF280D ZNF391 ZNF451 ZNF483 ZNF687 ZNFX1
Column: 41598_2022_6599_MOESM2_ESM.xlsx-Sheet1-Title_Exploration_of_autoantibody_responses_in_canine_diabetes_using_protein_arrays
Caption: based on a literature search for human pancreatic genes, known genes important in human T**1**  Supplementary Table 1

Genes (6): CPA4 GLI1 KANK2 SCGB1C1 SUMO2 TACSTD2
Column: 41598_2022_Article_6599.nxml--Gene
Caption: autoantibodies with MNI values greater than 1.5 were 8.83 ± 9.37 and 9.93 ± 1**2**  Proteins with sensitivity > 10% at a specificity of 90%TACSTD2SCGB1C1SUMO2KANK2GLI1CPA4

Paper: PMC8847587
